Gene lists read by software from the paper's tables and supplementary files (Rummagene). Names were converted to human gene symbols, whatever the organism studied; row order is not kept.

Genes (1630): ATP6V1C2 UBE2E2 SELENOT CNTN3 ATF6 NDUFA8 ACO2 SVIL CHMP2A RPS8 PTCH1 THOC7 PCSK5 DNAJC24 GNS NIP7 PDZRN3 TTYH2 ZNF346 NTHL1 ARHGEF37 TSLIG3B TPD52 RTN4R RPE HIBADH NANOS1 CCAR1 KDM5A RBM39 MGRN1 HES4 KIAA0232 SLC23A2 ELOC TXN PPIG SCUBE1 RASEF KCNH7 CCN4 TTC33 NDUFA7 KLHDC2 SRPK1 MRPS16 TRAPPC3L TMEM106C LRPAP1 FLVCR1 HES5 NDUFB3 FZD9 PLEKHB1 VSIG10L RWDD1 MED13L PDGFRL PPP2R2D TMEM47 SEC11A PIM3 MED7 ATG101 NUF2 STC1 SDHB CENPE CLIC4 UTP18 MBP LSM3 MAML3 SAP30 TBCA SAYSD1 DPCD RAMAC MRPL50 LYAR VSNL1 ICE1 LHFPL3 FAM3C GNL3 RNF10 MRPL21 TUBE1 CDC37 DNAL4 PLIN2 NAV2 ZNF608 SLC30A7 EBAG9 XPO5 TDRD3 FTL ATP5PF LRIG1 PGF FBXO7 SATB1 PGAP1 UQCRC1 SSU72 RAB18 TMEM63C ATP6AP2 PPP1R21 TNNC1 VIPAS39 COL1A1 BCL7A SVIP USP18 SPECC1 WDR75 XRN2 OTOA TMEM203 HACD1 EZR TECTB ANP32B TANK UFM1 CEP170B CHID1 IL10RB ODF2 MEMO1 UBA2 CD81 RBPJ AFF4 VASH1 TMEM185A SUPT20H ANKRD12 COX7A2L SYNM GFI1 CDV3 LMNB2 NRF1 MRPL51 RPL23A TGFBR1 HSDL2 CDCA3 NOL9 FEM1B TPT1 CXADR DDX3X PPP1CB ATP23 IARS1 PENK USP5 PDRG1 LYSET CLDN3 BCL10 MPZL3 GNPDA1 SEMA3C GET4 PPP3R1 PPWD1 PSMD14 LSM6 LPCAT1 LARGE1 NOP16 CHCHD6 GOT1 MOB2 SSNA1 DNAJC7 IMMT MAP4K3 TUBA3E SNRPF KDM1A SLU7 ZDHHC20 AUP1 VCF1 SEC61A1 GAR1 ATG12 ANKRD28 FAM133B FGD3 MPZL2 ERCC3 FAAH DECR1 ACTR10 ADSL L3MBTL2 MOCS3 PIN4 RPL7L1 NEBL RCOR3 EMC3 DOCK9 TTC8 TMEM245 PIK3C3 ANGEL2 SPOCK1 SKP1 BNIP3L IK EPB41 SPA17 PA2G4 CTNNBIP1 DDX31 IFT20 MYCL FLNB CWC25 EIF2B3 SLC30A5 NOL7 RABEP1 VEGFA RIPOR2 SUGT1 COX19 NVL HVCN1 ORMDL2 NOP58 NOC2L PTGES3 EXOSC2 DHX8 IFNAR1 DCUN1D4 IDI1 CADM1 MRPL48 MED6 CDK1 XRCC2 ZNF292 BRCC3 GFPT2 TTLL1 AKAP8L NUDC RIN2 RELT TTBK1 VEZT COG4 SUCLG1 LRRC73 GSK3B BAG5 KAZALD1 SFSWAP UBE2R2 SLC25A28 ITPK1 ZNF532 PRKRIP1 SFT2D2 COMT MYRIP MVB12A FBXL2 PSMB3 PHACTR2 RPL37A URI1 HMCES ARRDC3 PDGFA RIC8B SRSF4 MADD ATP6V0E2 RAB14 RPSA CENPF RAN CCT2 GFPT1 ATAD3A HMGB2 GRK3 TAF7 MAPK9 TBC1D14 UBE2T FXYD2 ARL4C GOLGA4 EXOC1 FKBP3 SMARCA5 BSG THYN1 ADCYAP1 MRPS10 DLK2 RAB2A PAM16 TADA1 ELP2 TMEM184B LOXL1 TIMM8A WSB2 TIPARP METTL14 KAT7 MAP2 RAB11FIP4 CENPH IKBKB ZNF385B PPP1R8 CALM2 PLPPR1 MTMR6 CTR9 FN1 SDAD1 CHCHD1 SNRPC LY6E GORASP1 ADSS2 TIMP3 TRA2B UPK1B KAT6A ANAPC13 IFT57 WDR1 HSPE1 MAN2C1 UQCC5 PGM5 STT3A NEDD9 LCLAT1 TUBB4B SDC1 PRKCB RNF4 FLRT3 H2AZ1 ANKRD17 DVL3 SSBP1 ETF1 HEY2 SNIP1 PMEPA1 PRKAR1B EIF4A3 AURKA CRACDL UBR3 ARG2 BET1L SNRPD2 FTSJ3 SLMAP MRPS34 NIFK ADIPOR1 EPC1 ZFAND4 EXOSC7 FBXO39 PTPN9 NDUFS8 FAM13B RNF145 PLK2 FGFBP1 MKKS S100A10 PALLD STXBP5L ATP8B1 LRRN1 TBC1D19 CNOT10 PSMD12 SENP6 CENPW PDPK1 DKC1 CHMP2B CLSTN2 FNIP2 PPM1B CARD19 MATR3 MACROH2A2 NAV1 SYN3 IFT38 CHD7 RPP25L SRF MRPL53 CHL1 EMC6 PKIG RPL26L1 SFRP2 ENOPH1 CNOT9 MLF1 CEP120 HSPD1 LZTR1 DPY30 TOMM70 LSM5 EHF PPA1 ALG14 EPS15 GJA1 MT-CO2 ACTR1A PHKG1 PDZD8 OTOGL MGAT5B RBX1 HS3ST1 KCNQ2 BOP1 DRC4 COPS7A UXT CDKN2C CYP2D6 DRG1 TRRAP VAMP4 SF3A2 MRPS2 TNNC2 C1GALT1C1 USP1 GMCL1 CTNND2 CAP1 AP5M1 ZNF512 SP3 HK1 NDUFB9 TALDO1 GCLM RFC4 ACAA1 CUTC KCNT2 AIFM1 TP53I11 SPSB1 CEP104 MIEN1 CASP8AP2 MIA2 MDK TMED2 MSL3 COQ7 ADIPOR2 B4GALT7 ATP6V1D TET3 PARP1 MED22 PRPF6 TPMT NAA15 ZMYND11 ZNF326 ARL13B TRDMT1 SERAC1 MEAF6 OSCP1 IFRD1 AP3M1 BID MID1 PBRM1 PGAM5 GABARAPL2 IMPDH2 SIX1 AFAP1 FANCG RPA2 TP53BP2 ATAD2B H2AZ2 MRPS18A GPN3 HBEGF TMEM223 MBIP RBKS ATE1 KIF3B ABCF2 ZNF555 DENR RPS12 SNRNP25 WWC1 PFKP RBM38 NEO1 LANCL2 DCAF13 AQR LDAF1 VWA1 SFXN1 AP3S1 ACOT8 SPTSSA PIERCE1 BCS1L BTG2 ATP6V1G1 GORASP2 CALB1 RRBP1 USP24 CRYBA4 TCF25 DNAJC19 FOXN4 BMAL1 CCT5 CWC15 DPAGT1 CCNC SORCS1 MATN4 TRAPPC6B ACAD9 COXFA4 CDK5R1 RHBDF1 RBM5 COPS2 CFDP1 TMEM141 NOL10 ERH C1QBP POLD3 EP300 CTNNBL1 NAA20 CCT8 HSBP1L1 MPC2 ATP8B4 RPS26 SNRPB2 TCERG1 TMEM167B MYO1F CLGN CCDC85C PDIA4 BAZ1B ASF1A WASL RALGPS2 SET SPAG1 SRGAP2 PSAP SF3B6 UQCRC2 AGMAT UBR7 GJB6 DDX27 PSMG1 WTAP FAM174B PCBP4 TUSC3 TRIAP1 INPP5B TBK1 POLE3 DTNA TRAPPC13 RNF214 CRCP APP PTS CDC42BPA HMGCR NEK1 TMCC1 IQCE GFM1 ATP11A NDUFB5 SMAD6 MISO1 NDUFA13 ADCY7 PLEKHG1 NOL4 CISD1 PES1 RALBP1 RARS1 NF2 DNAJA3 SLC25A4 AHSA1 SFT2D1 MAP3K21 POLR1D PANK3 PFDN4 TMEM132B ZNF618 RRP15 POGZ IGFBP2 TBC1D5 UTP3 HTT FXR1 CFAP210 MRPS28 YIPF3 ENPP2 ADAT2 NASP ATOH1 JAM2 TMBIM4 TMEM216 DDR1 BRD7 CIAO2A RPF2 DAD1 PCTP CBX7 PHKB SEC13 KARS1 AUH UGP2 CLPX ZNF318 VPS50 ZNF511 ISCA1 SAMD4A CLASP2 HSPH1 COL9A2 GOLPH3 KPNB1 AGO1 CHST10 SH3PXD2A SNW1 ANAPC4 AP2B1 ESRP2 CFAP44 PRELID3B OCM PRDX4 CD99 NUP62 CYP1B1 ARFIP1 MED9 TTC1 NATD1 CWC27 DPH7 AFDN ATP6V1C1 MIB1 SCFD1 NFATC3 PSMC3 NDUFS7 MTFR2 ARID1A MRPL30 DSG2 TXNL1 SERF2 PARG FDFT1 DDAH1 CRYAB SELENOS APLP2 CCT6A DUSP1 PNO1 PINX1 PDE5A CIB1 SKIC8 RLF PHF20 ARPC4 KMT2C GGNBP2 PELO CCT4 RAB4A IER3IP1 SOX10 COA5 VMA12 CCNH NONO ARHGAP39 FAF2 TRPC4AP TES MYCBP2 SOD2 TWF1 SBDS PTAR1 DST KIF11 TENT5C HAUS1 RPIA RILPL1 ADPGK RSRC1 HDLBP LDAH TOX HEXIM1 BUB3 FBXO31 SPTSSB ARK2C SLIRP FRZB DHX15 JPT2 EXOC5 MAGT1 COX8A BOD1L1 CHD4 SPCS3 PAPSS2 COX6A1 MRPL42 MRPS25 NEK4 KLHDC4 EMC7 GAS7 PSMB1 NDUFS6 RAB3GAP1 B4GALT5 TNFRSF6B DMD AFF1 HNRNPLL TENT4B ACSBG2 BZW2 TDG SERPINF2 CDKN1C SNRPE KIAA1143 L3HYPDH SLTM APPBP2 E2F6 ITM2B SNRPD1 POF1B RSRC2 TXLNA ESD TRAFD1 CDYL ACAT1 NYX ANXA8 MTHFD2 NCK2 LHFPL5 MPRIP SIN3A RSPH9 SUSD6 DYNLT1 COL14A1 SIPA1L2 ENY2 SRRM4 MAP2K1 MRPL57 GEMIN6 ATP8A2 NRG4 RPL36A RNPS1 FEM1C MARCKSL1 DYNC2H1 ACAP2 CENPV ARL6 EML5 NDUFV1 CDH2 PSMA6 RELL1 CALML4 KIDINS220 CASD1 SLC25A6 GSAP PDCD5 KLF6 MCM6 GATAD1 TBL1X MED30 SETD7 ALS2 RPL22L1 PSME4 MIMS2 PBK PTPRA GIGYF2 UBLCP1 NSA2 SLC16A3 COQ2 HM13 RPRD1B NDRG1 SDHAF2 AP1B1 PPP6C JARID2 MAPRE2 GNAI2 STMN1 MARK3 DOCK7 RAD9B MAGOH TIPE1 MPHOSPH10 PAM TNFRSF21 TECTA OGFR ALDOC COX11 EIF3B HEY1 ASNS FAM76B EGLN1 RACGAP1 STX16 UBE2N VSTM5 MED27 ACADS COBL TRPC5 NARS1 CCDC57 CSRP2 PSMB2 GAREM1 RTN1 GSTO1 FAM219B POLR1E MRPL22 NUSAP1 SLC44A1 KIF5C ME1 ID2 SLC9A8 BRIX1 TAGLN3 AKIRIN2 RANBP9 TCTN3 PRKACB AKAP13 CHMP1A UNC119B COL5A1 MAP6D1 SARNP SOX21 NUCKS1 BDNF PAK2 SLC4A7 ZBTB18 STK38L ISCU TRAPPC4 NDUFA2 ZCCHC10 CDC5L IGFBP4 MRPS12 KALRN FOXO3 H4C9 PHB1 DCK GRAMD1C ANKRD13C RRP7A CKLF NOP2 FLOT1 PTBP3 COX6C SNAP91 PRPSAP2 POSTN EHBP1 PRDX3 UBE2J2 CREG1 PODXL TNRC6B EMG1 DAP3 STC2 VAMP3 RBM25 PARK7 ARL6IP1 SIRT6 CINP AP2A2 BOD1 PRKG2 COPS5 SSX2IP EPB41L5 FSBP BAG2 ATXN1L KSR1 UBE3A ARHGAP10 PRPS1 FSD1L TPX2 DYNLL1 TARDBP DCBLD1 HMGB3 MAP10 SLC16A9 R3HDM1 PUF60 MED4 ATP5MK PITPNB H4C2 CTSC PARVA GTF2A2 UBE2L3 MPV17 OGT RASSF3 STK3 DACT1 RIOK2 NUP153 NDUFA12 RSL1D1 EDC3 LYRM4 RORA PTPN3 CACFD1 SELENOK POMP ZMYM2 GPALPP1 KRR1 APOO ID3 FBXO3 SUCLA2 ZBBX PTTG1 PTPMT1 SDCBP PPP1CA HRAS DUSP4 PDCL3 TTC14 ORC4 HECTD4 PSMD4 SPAG16 ATP6V0A2 ACSF2 SNX14 DNASE2B GPR162 IMPA1 PPM1K SH3GLB1 ILF3 GOLGA1 BTF3 SLC39A6 DEPDC5 POLR2E IFT122 SERP1 SGK1 TMEM138 SYNJ2BP TMEM43 CSNK1G1 BCCIP LRPPRC SEM1 DNAJB13 HMGN5 ATPAF2 SEMA6B MGAT4A RANBP1 ITPA PHB2 CTNNA2 CLK1 BUB1B IFT46 VIP RWDD4 LNPEP FH TCERG1L PHAX HIP1 FARSB ZNRF1 ITGB1BP1 KATNBL1 NFASC IFT43 GNB5 PLSCR1 DZANK1 NOP56 GID4 MRPL15 BRD3 ZBTB20 ARPC2 DARS1 LITAF BMPER BBIP1 PXYLP1 BUD23 NFKBIA BCLAF1 TXNDC15 PRLR GPR137C HTATIP2 TOM1L2 ALPK3 SMIM12 GCSH MT-ND4L RFT1 NXT2 LTN1 TNRC6C CLDND1 C1D EWSR1 SRFBP1 PGGT1B RERG IFNGR2 JAG1 KGD4 POLR2F GABARAPL1 TNKS METAP2 PMPCB ZMYND8 GJB2 CDKAL1 WDFY3 USP33 KMT5A ZNF639 TSPO RAP1A TMEM278 ELMOD2 ECH1 SRGAP1 SMS NDUFV2 DUSP7 CORO2A CCT7 PIWIL1 EZH1 MACROH2A1 PLEKHM3 TIMM22 UBR2 CALB2 MRPL23 ZBED4 GPATCH2 ABI3BP DNAJC15 KIF2C MYO9B RAVER2 EIF2B4 ARL9 EBNA1BP2 OIP5 TP53INP1 CHRNA1 GLRX3 TSPAN5 PUM3 RHOV KDM3B ANKMY2 PDK4 QSOX2 SNRPD3 MPHOSPH9 TARS3 JAK1 PLPP3 PARL RNF19A QDPR CYFIP2 AIMP1 NPM1 MLC1 CHMP7 CRYZ HAS2 SVBP NR0B1 MGAT5 CLXN SCLT1 BTBD6 KANK1 DGCR6L POLR1F SNRNP27 RAB3GAP2 PLSCR5 SNX27 TRMT5 GLT8D1 RAB3C ISCA2 NSG1 BPIFB2 GINM1 LGR5 SALL3 PIK3AP1 NCOA4 RABEPK IFITM3 TMPRSS9 ZPR1 SMARCE1 PTPN21 CIRBP NSD3 TXNRD1 ATXN2 CORO1C ANTXR2 EIF2A PBX1 MRPS31 DLGAP4 ST8SIA2 MGAT3 PPM1L MRPL12 OSTC DNALI1 IGSF9 RNF146 MYDGF ERI1 NECTIN1 C22orf39 WAPL TMEM18 EIF3G PTPN12 TMEM131 LSM8 EIF2S2 DELE1 SRSF7 TMSB4X ESF1 SKA2 MEX3B F3 VDAC3 LEO1 KCNJ15 CKS1B AGR3 CUL1 FAU EFHD1 VPS4B SESTD1 MGMT KPNA4 ALDH1L2 MRPL33 AHCY ITFG1 STARD10 FN3KRP MAEA UBE2B HGS SIL1 CDK19 ZFAND3 NCBP2 ATXN1 YWHAQ CEP162 SMARCB1 MARK1 MRPL20 EPHB2 RSPRY1 TMEM237 MSN CPM CNIH4 ATP6V1B2 CFAP97 DLL1 DUSP10 COX7B SAP18 ALYREF ZNF277 SLC6A2 SOD1 OSER1 AAMDC CCND3 SMC5 UBE2D1 DNAJB6 TPK1 ACTR6 NR2C1 NME2 BBS2 VPS25 PCMT1 BRD10 CARTPT DNAJC10 WSB1 MRPL40 SHB LDLRAD3 IQCK TBL2 PRPF39 BCAS2 MPHOSPH6 EIF2S1 MRPL16 LUC7L3 NHSL1 CXCR4 DYNC1I2 SLC30A6 ASPM DDX18 PPME1 NDC80 COMMD7 PGRMC1 PLCH1 C1QTNF4 STXBP5 SNX11 SCAF4 RDH12 GPATCH4 HDGF LSAMP WDR4 TATDN3 CD2AP TMEM9B USE1 TMCO1 NDUFAF3 NTPCR RAD21 BUD13 TOB1 EXOSC9 CMSS1 ZCRB1 YME1L1 TTC4 MPI CACNB2 ZNF622 MRPS5 HSF2 BAG3 MRPS17 SPICE1 MTDH RAB24 TMEM100 CHIC1 NAA25 SART3 SH3BP4 IPO7 SLC35B1 TMEM200C TRAF5 DCTN6 CD3E MT-ATP8 SMAD5 DSN1 MYO16 DCAF12 NR4A3 STON2 INIP CKS2 NUDT16L1 EFL1 CALR SQSTM1 RSF1 BRD8 SOS2 ANP32A NLK NCAN IFT54 DLGAP5 YAF2 LARS1 RPAIN H3-5 SNF8 ARPC3 ARPC5 CANX HMMR RCL1 SF3B4 HES6 CDC27 UQCRQ OGA POLR2I KLHDC10 POLR2B ADH5 CCNB2 EIF2B2 UBE2W YWHAG GNG10 TMTC4 EAPP LRBA WNK2 RFC1 POLR1C PTMS TRAPPC2L TMEM53 LIAS TRAPPC2 DNPEP FILIP1 CHMP5 ATP6AP1 NUDCD1 JAG2 UNC79 PSMA4 UBE2C CEP57 SRSF5 CBX1 KLHL40 SUMO2 ILF2 MORC3 CCDC112 CETN2 SH3GL1 SMU1 MICOS13 HIKESHI PSMA1 GPC4 EIF3I UPF2 SMC2 FRMD1 EGFL7 N4BP2 YWHAH GPC1 RIOK3 MRPL39 GTF2F2 ARFGAP1 NME7 UCHL1 PRR14L PDAP1 MSH3 NREP DCTN5 MAPRE1 USP8 SLC1A3 PARS2 ELAVL4 ZC3H15 LFNG MDN1 KCNJ5 TYRO3 SEPHS1 MTG1 PRPF4 LAS1L HDAC2 CMPK1 OTOF CKAP5 ZC3H12C SDE2 DCAF7 SPOPL GPR155 UTP15 FBXL3 RNF34 DYNLL2 NSUN2 MYBBP1A MT-ND1 WBP11 ATP6V1E1 XRCC4 NELFE AFTPH PTRH2 HDGFL3 UTP11 PIGBOS1 ATP1B1 PSMC1 HMGN4 TIMM10 FNDC3A MRPL54 BYSL ENOX1 PEBP1 ANKRA2 KIAA0408 MRPL41 ARCN1 TIMM23B SLC25A29 GMPPB DKK3 GADD45G ZNF143 CAMK2G BIRC5 MTX2 RPL30 GNG2 LBR CC2D1B UCHL5 PSMC5 ZFAND1 TVP23B OLA1 EML1 RNF150 MED17 KIAA1549 SPRYD7 EIF4EBP2 WASHC4 PHACTR3 STX18 UQCR10 DCLK2 IRAK2 NELL2 AGBL4 VOPP1 GLRX5 TUBG1 AURKAIP1 AAAS CHORDC1 MRPL19 MAP1LC3A CTSB MFSD1 MPHOSPH8 FAM168A PLBD1 RBM24 GNB1 SIRT1 IDE CLIC5 DDRGK1 SMDT1 HAUS6 SLC12A2 SELENOW NEMF TMEM9 KIF4A OBI1 ATAD1 SCPEP1 AIMP2 LAP3 VPS37C ALDH7A1 MTF2 MSRB3 NEIL1 IFT74 CHCHD5 CPE CCNDBP1 CKAP2 SLC25A32 PTGES3L MTFP1 CIRSR TCP1
Column: mmc3.xlsx-8vs3-gene

Genes (1409): PRR15 GPC1 JPT1 PYCR1 NCBP2 DUSP4 STAB2 DUSP8 RBM7 PON2 TPMT SURF6 RBPJ TPI1 NR2F2 AARS1 RILPL1 PFDN4 RAD23B RFC4 C1D MGAT5 GJB6 SMDT1 ADD3 BTBD8 MEX3A MT-ND1 CBS SRSF5 DDX10 AP5M1 AMFR NUBPL MAP1LC3A UFM1 ITM2B RACGAP1 MT-CO3 GABARAPL1 AP5Z1 MGAT5B PSMA1 LHFPL3 MPZL2 CLTA BSG FTL KLF10 TEX2 LDHB LRIG3 EVA1B FTH1 USP36 ALDH1L2 SGK1 SYNJ2 GMPPB DSN1 GNG5 ELAVL1 CMSS1 UQCRC1 DCK CALB1 BORCS6 MDK RABEP1 NSUN2 KCNA4 SPICE1 IGBP1 RSL1D1 TIMM10 RPF2 PRPS1 SPAG16 MRPL51 CENPK ATP6V1C2 MRPL27 CENPV BBS2 NDUFA13 BRD3 CLASP2 RIN2 LZTR1 SDK1 COPS7A SDE2 PIGC QKI TIMM8A HSP90B1 DKC1 SSX2IP HMGN5 HAUS1 NUDC SLC16A1 SNAP91 UCHL5 LYRM4 PMPCB TPD52 IMP4 RPP25L SDHAF3 TTC1 YWHAH PXYLP1 NDUFA1 AAAS NOL4 BDNF SERP1 MPHOSPH9 GMCL1 CDK5R1 HS3ST1 ID2 CPE MRPS18A VASH1 BAG2 ZC3H15 CHST11 POLR1D SMC2 TNFRSF21 MGAT4B CDKN2C NAA20 MICOS13 NR4A3 PFKP RTN4R COQ2 GADD45G BUB3 ESRRG ID3 NEFL CALML4 B4GALT5 SURF2 DOT1L NOP53 HSPA5 HIKESHI COPG2 VCF1 ATP6V1C1 APP TECPR1 CENPF IGFBP2 SYT11 MLXIP ASPM SLC9A2 AKIRIN2 IFT38 COQ9 RERG YME1L1 DNAJC15 PLEKHM3 PFN4 SKIC8 AFF2 ANP32A FAM3C MSMO1 CCNG1 PPWD1 MTCL2 LFNG SNRPF SMARCB1 CCT2 DNPEP CD82 SVBP GET4 MED7 FH PAK2 ACOT8 SORCS1 ATPAF2 PPP1R1C TMCO1 CXCL14 SRGAP2 CHMP2B SIN3A MBOAT2 LOXL1 NREP PDK4 FXYD2 PSMA7 TTC8 AK5 SLC1A3 ARRDC3 ATOH1 COBL HBEGF GNG10 FXR1 CCDC28A CKAP2 TARS1 BUD13 PARP4 MXRA7 SLIRP FGFR3 CFAP20 SMIM10L1 C1QTNF4 SMARCA5 PELO POFUT1 PENK DHCR7 PAFAH1B1 KCNT2 MIA2 CASP6 RPL7L1 RSPH1 RAB19 MIEN1 BMF LHFPL5 BICD1 STON2 HPGDS TAGLN3 PELI1 TCERG1L MRPL2 TRANK1 MRPL39 CLDN8 TMSB4X RBSN MARCKSL1 NDUFV2 CDYL TOB1 MIMS2 PDRG1 CALR TRAPPC3L TBC1D19 EFHD1 SRFBP1 SNX5 SLC6A4 RAB8B MARK3 HDAC8 MPDZ PLSCR1 OIP5 NUF2 SLC4A8 FZD9 XRN2 ACTR6 STARD4 ITPA APPBP2 ACAA1 HECW2 UBE2L3 DCTN6 TECTA ATAD1 USP1 SNX3 SNCAIP TNFAIP8 MARCHF6 CCN4 ISCA1 TLE1 EHBP1 TMTC4 BYSL AGR3 FAM174B STX18 PTPN3 CYRIB ZNF512 LRIG1 KCNK5 CKLF EXOSC2 RAB3GAP1 MRPL20 CCT7 IGFBP5 FAAH CIBAR1 NDRG1 COX11 MAP3K21 CCNDBP1 ENPP1 PPP2R3A ABI1 KIF3A XRCC4 MAP1A ZFAND1 KIF11 MRPS5 FN3KRP ZHX3 CREG1 NECTIN1 MYRIP NF2 BCL6 ABCF2 NPPC COQ8A RBM24 SLC25A4 LAS1L CWC15 RPA2 CCND3 EMX2 RFT1 TYRO3 ENY2 SELENOK TIMP3 SNRNP48 GAS2 EML1 TOM1L2 RPSA COL27A1 SHB MT-ND6 DDX18 ATP6V1D COL14A1 OGA EEF1E1 TMEM35A MYH9 IQCE MRPL16 SH3BGRL ID1 ST8SIA2 TSPAN18 HIC2 DNER FKBP4 MRPL53 COL5A1 BIRC5 COL9A2 MED12 CDK1 BMAL1 IQGAP3 RRBP1 CDH11 NRARP GPT2 NME6 NRG4 TOMM70 ANXA8 MT-ND4L DPAGT1 PAPSS1 PEX10 MATN4 UQCC5 ADCY7 DPY30 RAD9B UNC79 PTGES3 NIFK NOL7 MED17 RDH12 RAB5C CD81 TSPAN7 CUTC HES5 KIF3B ABLIM2 CASP3 NCAN TMEM106C CTSC GSTO1 ANKRD12 TESC P4HB SPART SORL1 USP18 DYNLL1 NOP16 SH3GLB1 PLOD2 RASSF3 COX8A PGAM5 CREB5 EMC1 PKIG OGT TMEM123 CHCHD1 TRAF3 NDUFA7 PIK3AP1 DDX3X AIMP1 PTTG1 CPEB2 RARB WDR43 ATP6V1E1 ERH NUSAP1 ZNRF1 HSD17B7 CCNH NOL9 FAM13B HMGB3 PRC1 BCL10 CALB2 IPO7 KNOP1 SLC6A2 JAM2 RUVBL1 SART3 SLITRK6 SLC27A1 C1QBP MYCL MYBBP1A EHF PRKAR1B BMP7 TCF24 G3BP2 MKKS FNIP2 MLC1 HEATR5A TDG PPM1L SLC1A4 CCNC IL1RAPL2 NTRK2 TMEM41A ILF2 RHPN2 WDR45B MBP SRGAP1 HSPE1 NPY CPAMD8 SELENOS DPF3 MRPL23 UBE2T SERPINF2 LSM6 PDZRN3 SPSB1 ARL15 SETD5 E2F6 ARPC4-TTLL3 PTPRJ MRPL40 ZSWIM7 EIF2B2 DUSP7 KRR1 TRAPPC3 SMAD6 ARHGEF4 CCT5 ACCSL RSL24D1 CARTPT ACAT1 ANTXR2 TLCD4 RPE DENND4A VWA1 CKS1B ANAPC4 ATOH8 MAGT1 ASNS TNKS SRPK1 DNAJC24 NTHL1 OLA1 LRR1 POLR1C RNF19A SPTSSA GNB5 COA3 UCHL1 LYAR SEMA5B NDUFS6 MYLIP LRRN1 PES1 TXNRD1 TTYH2 DCLK1 ZFP91 SOX10 TMEM141 NUTF2 CLIC5 TUB EIF3G PHLDA2 RPL30 SMPD3 TANC1 CCDC13 ARL1 SERF2 ZCRB1 IQSEC3 MOCS3 ATP6V1G1 CEBPD SPECC1 DACT1 PEBP4 EPB41L4B FOXO3 VIP ATP6AP1 EXOC1 PRPF4 DSG2 MRPS25 DNAJB11 ATP8A2 CEP162 ELAVL4 KLF9 PKP4 PDE5A MED4 NDUFA12 IFI27L2 POF1B HMGN3 NUP153 GTF2B GFM1 ISCU FYCO1 CCT6A SNF8 SEMA6D TRIAP1 WASHC2C CORO2A H3-3B TMEM132B FLOT1 EIF2B3 KALRN MTIF2 STK38L TXN AGMAT UBE2N CPOX LMNB2 CADM1 PSMG2 DAP BAG3 MPZL3 GFPT1 LRRC8A MBIP ALDH7A1 HES4 BTF3 MAK16 CRYAB FBXO21 RTN4RL2 ISCA2 EDF1 APOA1 SNRPE OGFOD3 ST6GALNAC5 TMEM63C PTPN9 HMGB2 ARG2 LTBP1 FLNB IKBKB ZNF618 PHAX CPM HNRNPA1 MRPL15 SNX14 SMAP1 CRMP1 RRP15 IQCK EXOSC9 FGFBP1 NEO1 LSM8 STARD10 CISD1 LBR MSH3 PSMG1 LRRC73 FARSB PRKCB NADK VIM SIAH1 KIF2C MEX3B CAB39 ADGRG6 MRPS26 RTN1 PAPSS2 SKA2 HSCB SAP30 ATP5PD ICA1 ADAT2 CSRP2 NR0B1 PPP1CA OBI1 CLK4 SSU72 FSBP PDAP1 QSOX2 SNRNP27 RFX3 TRIM9 DARS1 CIB1 POLR2E PAM16 PHACTR2 SLC2A14 TTC32 KIF4A ZYX MGAT4A RAB4A COX6C GTF3C6 IFIT5 VSNL1 GAS7 AHNAK2 NLK EPB41 NSG1 LNPK HTATIP2 NDUFAF4 NT5C3A UQCR10 INPP5B DACH1 NR3C2 SOD1 MED28 TSHZ2 ZMAT2 INSIG1 COX19 BTG2 IFNAR1 EPAS1 JMJD1C CEBPG KCNJ5 BACH2 DENR BID CDC42BPA SEPTIN6 BEND7 ZC2HC1A NAA25 CEP41 CBX7 CKS2 PHKG1 OTOGL EIF3B FKBP3 TNRC6C ENOPH1 DSE RPL22L1 NRF1 TMEM200C NAV1 PLCD1 MT-CO1 GAK MYO16 EMB TMEM9 MDH2 CDK19 PSMB1 NUDCD1 NET1 SFXN3 NEBL NME7 PMS2 DLK2 FBXO3 PUM2 TET3 DND1 LCAT PSMA6 CFAP210 GLT8D1 DNAL4 OSTC ATP6V0E2 TUBE1 FBXO31 BTBD3 PRDX3 SNCA HACD1 HAUS6 ID4 SLC39A13 IGSF9 TMEM203 TRA2B TGS1 EPB41L2 BTG1 SEMA6B SESN1 RHOB DCUN1D4 PARG ORMDL2 TMEM278 VILL SERPINE2 CYP51A1 PNO1 SMARCD1 NFASC ATXN1L RBM22 LDAF1 UXS1 MCTP1 GIGYF2 TMEM100 CNOT1 EGFL7 GATAD1 CDC5L ARHGEF6 PTPN21 SLC16A6 WDR20 ZNF622 PROX1 ANP32B USP24 SLC68A1 ATP8B4 SPC25 IFNGR2 C15orf61 TAF7 COX7B LSAMP KLHDC4 OCM ATE1 WWC1 MEMO1 ZCCHC10 SFRP2 BLTP1 ZDHHC3 AHCY NUCKS1 WTAP EBF3 LOXHD1 CD2AP OSCP1 POFUT3 ACBD7 CCNB2 ATP8B1 THUMPD1 HEY2 MTFR2 LLPH CDV3 AVP C2CD4A PGF MED27 SUMO3 BAZ1B ZBTB18 CDKN1C GFPT2 UBE2H MRPL21 ZMAT5 SDC1 BCL2L1 MLF1 SLC4A7 DNAJB13 CDC26 GNS BET1L HYOU1 SUCLG1 PLEKHG1 CENPX AMY1A VPS50 NDUFA8 NAE1 MPRIP STMN1 PIM3 YIPF1 RSPH9 DYNLL2 CDH2 WEE1 GNAI2 SLC43A2 SEMA3D PPM1E GNB1 NPM1 EBAG9 HEY1 HMBOX1 RABEPK PCBP4 TPT1 PDPK1 FARP1 PLCH1 MPV17 UBE2C ZNF511 TRRAP SLC16A9 TIMM23B ACSL1 CALM2 HES6 PTPRA STC1 ROBO1 DCAF13 PSME3 TXLNA RAB14 EGLN1 SPRYD7 PECAM1 TMEM14A AAMDC ZNF326 EMP1 PROS1 KNSTRN BRD7 VOPP1 CEP104 GLS HEXIM1 SLC39A6 HVCN1 CLDND1 UPK1B H4C4 SEC61B AP3S2 RAB3C POLR2I PLIN2 DYNC2H1 MRPS15 MRPS24 PRKAR1A KIFBP TANK ELAPOR2 ITPR1 VEGFA MRPL30 ATF3 RAVER2 ATP5PF OGFOD1 CCND1 DGCR6L BACE1 DUSP1 TRAPPC2L COX7C SLC38A1 NDUFS8 HMGCS1 SNRNP25 ZNF385B DYNLT1 KLHL40 GJB2 S100A6 SYNM BUD23 BAALC CCN1 AURKAIP1 S100A11 RBM5 L3HYPDH SMOC2 SELENOT GAS1 NCOA4 RANBP1 FAM76B KCNH7 TRAPPC4 TMEM201 B3GNT2 WDCP H2AZ2 RBM38 EBNA1BP2 LRPPRC RRAS2 CDCA3 UTP11 PLEKHO2 FNDC3A SUMF1 ANXA2 COMMD7 SQLE ZC3H12C CCT8 TMC2 UNC50 SYN3 EML5 KCNJ15 FEM1B BCAS3 S100Z F3 TENT4B XPO5 LDLRAD3 EIF2AK3 ANXA7 TMPRSS9 DIO3 ZNF639 SOX8 NDUFA6 POGZ TTBK1 NPEPPS NICN1 BUB1B ACSBG2 TSPAN13 TDRD3 PIERCE1 ATAD3A CYP2D6 PRTFDC1 FREM2 HIGD2A MT-CO2 RWDD1 DDX31 ENPP2 DIO2 RCC2 UTP23 TTLL10 TSLIG3B TRDMT1 BCL7A RPL22 SATB1 DNAJC8 C1GALT1 TMX4 MPHOSPH10 IFITM3 TNNC1 DIAPH2 POLR2H BPIFB2 FBXO39 KGD4 LRRC1 SARNP VDAC1 FTSJ3 HEPH TMED2 ANKRD9 RAC3 MSRB3 CENPE MRPS31 PLEKHB1 TSPO COG2 GSK3B TTC7A DIABLO ELMOD2 MDN1 CAP1 RGS9 CUL1 IAH1 EIF3D RIOK2 TBC1D9 PARP16 SMIM20 SACK1D TMEM18 LSM3 DLGAP5 ATRAID FILIP1 MCM6 THAP7 PSMB2 TTC28 MT3 OXR1 DNASE2B MAST2 AGO1 CENPW PUF60 ATP11A SPCS3 ELOC CHCHD10 POLR1F FEM1C NME2 RELT BMP2K ABHD17C MANF NPR3 JAG2 MCTS1 ROPN1L LRRC8D RPIA PTMS IFRD1 SETD7 HNRNPH2 ITFG1 YIPF3 TMEM185A TMEM47 ATP1B1 EPHA4 ANKRA2 TWF1 NUB1 SHANK2 C22orf39 RCOR3 RAB2A CENPH SLC16A3 CFAP144 PSMB3 SLC9A8 HMGCR ALPK3 RRP7A NEIL1 ARL4C CHCHD7 METTL9 FOXG1 DNAH9 SRSF7 PA2G4 CEP57 CHMP2A SLC9A4 CALM1 PTRH2 PLSCR5 EIF2S2 TRAFD1 AGR2 TVP23B COBLL1 EIF4EBP1 RGS11 TMEM138 DCTN5 SIRT1 BRIX1 OTOA GPR162 PIWIL1 CNTNAP5 HSF2 SYNJ2BP PCDH17 KSR1 AIMP2 PFDN5 PPA1 IER3IP1 ARL13B FOXN4 LAP3 DUSP10 SNRPC WBP11 GNA11 HMGN4 SPPL3 TALDO1 SERAC1 WDR75 FAT4 CHKA UBB PDXK ADAMTS1 MRPS11 CHRNA1 RCAN1 DRC4 SLC25A29 PPM1H CRACDL ARPC3 CRYZ ITGB1BP1 MED6 MCUB SRA1 KIF5C TADA1 BCCIP EGLN3 PPP1R13B ASF1A RALGPS2 S100A10 KAZALD1 MRPL50 ABHD17B MARK1 VPS37B GLRX3 TATDN3 DHX15 CHMP1A GATAD2A SMIM14 TBL2 MID1 SAMD4A XBP1 RBM12 NELL2 KATNBL1 TIMM22 TPX2 COL11A1 MIF UQCRC2 RHOV RNF34 MRPL33 SLC25A6 THOC7 LITAF FGF10 TMEM216 TECTB RIPOR2 RNF145 PSMD9 MRPS12 MTHFD2 PHLDA1 ZNF608 AHSA1 TNS1 SMS FDFT1 CXCR4 PSAP CLDN1 SREK1IP1 SOX6 TRUB1 SLC25A32 NEDD9 HDGF TMEM223 PARS2 CCT4 SRPX CENPC TMEM218 WDR1 TMEM254 RPL12 CHORDC1 PEAK1 AURKA P3H4 GOT1 PODXL MPP7 OAZ2 CRYBA4 HECTD4 COMT PRODH SOD2 DDAH1 TMEM245 IFT54 GGT1 UQCRQ IFT43 ERO1B HMCES MT-ND3 PGRMC1 ADIPOR1 SFT2D1 SVIP KRT18 EIF3I REXO1 GNL3 TNNC2 RBP5 PRPSAP1 DLL1 SLC25A1 TPK1 NIP7 ARPP19 ACTR1A CWC27 CACFD1 CFAP36 AP3S1 MTF2 LANCL2 SSBP1 UNC119B SESTD1 NXT2 ZFAND2A PBK DAG1 BCAS2 MTX2 TIPARP COL9A3 DPCD SCD5 AFAP1 CDH8 STMP1 MRPS21 NSD3 CREB3L2 MRPL57 SMARCE1 PPME1 HMMR RABGAP1L DOCK5 NDUFB5 CNTN1 DMD INTS6 JPT2 SERINC1 PTBP3 COX6A1 SEM1 PSMD14 RPL27A SLC23A2 ARHGAP10 SIGMAR1 MRPS23 SF3B3 RSPRY1 AGBL4 WSCD2 ATOSA MFSD6 COQ7 TEX10 FAM168A PRLR PCTP MFSD2A HIP1 LAMA2 METAP2 TMEM258 CBLN4 SRSF3 MEAF6 UTP3 SVIL DYNC2I1 ADSL IDI1 CXADR TBCA TEF THYN1 ARL9 NUP62 MAGI1 IARS1
Column: mmc3.xlsx-8vs2-gene

Genes (550): SLC9A4 TUBA3E PRODH TXNRD3 ALS2 CHMP4B AFF1 SDC1 PIN4 STK16 SLC39A13 SDF4 NDUFA7 SMOC2 MGAT3 GOLGA2 POFUT3 COL11A1 EPB41L2 TBL1X ARPC4 IFT74 EPB41L4B ERH IDE TIMM8A FGFR3 CHCHD7 DAG1 MRPL48 ZMYND8 COPS2 PLCB1 FIP1L1 KIAA1143 RNF111 KHDRBS2 RPAIN IFT20 FN1 RNASET2 PIGP PSMA4 EGLN3 THYN1 GPAT3 ATOH8 RAB5A QDPR AGRN SEC13 SH3BGRL2 MIF LCAT LGR5 ADSS2 BRD10 CMTM6 UCHL1 PPIL4 ADAMTSL1 EAPP RBP5 NDUFA8 NXN PPP1R8 RPL37A SLC24A3 DSE DRG1 TTC32 HHLA2 SDC4 SNRNP48 LRP11 FDFT1 P2RY2 AVP MRPS16 CD164 NEDD9 RANBP1 GNAT2 PEBP1 COCH CALB1 INSIG1 ATP6V0E1 PPM1H GID8 ARL6IP1 CLASP1 INAFM2 SPTSSA PKIG TRAF3 HDDC2 IFITM3 ABI1 SDHB SH3KBP1 VDAC1 PLBD1 AFF3 CYRIB SLITRK6 N4BP2 CSRP2 SERPINE2 CREB5 COA3 CFDP1 SOX8 NEK9 UBE2E2 PDIA6 TSPAN7 RNF149 ARL1 MAGI3 EEF1E1 ITGB5 SEC11A ZFAND2A MAN2B2 MED30 ACAD9 FBRSL1 PSAT1 NKAP NDUFS8 MRPL19 CEP41 PCNA HMBS COPG2 RPE DKK3 EIF2S1 RPS2 RBX1 SUCLA2 CKS1B TNFRSF6B ANXA2 FOXG1 NPR3 TBC1D9 NKX2-2 MDH2 AFTPH RHOB NDUFS7 BTBD8 RNF4 DAD1 CENPV SEMA3D GAS2 MRPS10 ETV6 CHST6 PIAS1 SAP30 MYO9B S100A6 POLR3B HMBOX1 ICA1 PHPT1 MATN4 BSG UST PSD3 CFAP20 ORC4 OTULIN SNX5 ACBD7 PABPC1 ATOH1 EIF3L RPS12 EBF3 PSMC6 NTRK2 CDO1 MRPS26 SDHAF3 ROPN1L CAVIN2 SBDS MANF RERE PRPSAP1 PPP1CB SMIM12 LRRFIP1 RAB24 FAM3C RPL27A PRDX4 RBMX FKBP4 TUB CD82 COA6 ELAPOR2 HIKESHI SACK1D SERPINF2 PARP1 TMEM9B B3GNT2 GPN3 TTYH2 LUC7L3 GEMIN6 TEX10 CNTNAP5 MT-CO1 HEG1 AFF4 SSX2IP ELOVL4 UXS1 NOCT LONP2 ARPC2 ALDH3A2 CHCHD10 RAN RPS26 ADH5 EPS8 NIFK CRYBG3 GSTT1 AUH CYP4V2 EIF2AK3 FAM89A VDAC3 SLC16A1 PRKAR1A EIF3A WSB1 SLC22A5 PEBP4 HSP90B1 CUTA XBP1 PSEN2 HPGDS LYSMD4 PNRC1 TIMM17A GOLGA7 TANC1 STMP1 EIF4B GTF2F2 ADAMTS17 SLC6A5 COMT ARFGAP3 SPTY2D1 EMP1 HOMER2 PARK7 PLEKHG1 COX7A2L STARD4 PRKAR2A MAPK6 MARCHF6 AFF2 DAP PYCR1 HNRNPA1 MTA1 PBRM1 VPS37B PDGFA IGFBP5 PHB1 GPT2 RAB19 NPY COL9A2 COL14A1 PPIB EMX2 ZCRB1 TOB1 GTF2H1 PRPF38A RAB10 TMEM164 TLCD1 UXT NECAB1 HDLBP ID3 SMAP1 PLEKHO2 NRBP1 PRKACB MATR3 KARS1 FAM133B MACROH2A1 PPP1R1C FBXO9 DCAF1 ABI3BP TECTB PLPPR1 ISCA1 AKAP13 SMAD5 RAB18 APOA1 TMEM14A NFKBIA DNAJA3 LSMEM1 DHRS7 RPRD1B MSMO1 RNASEK SSBP1 COQ8A PDIA4 S100A11 SPAG1 ACLY PARL TNNC1 H4C2 CETN2 EZR TALDO1 WNK2 WASHC2C AMY1A DIO2 SLC35F1 CCN1 ZYX TCP1 RBM25 LRRC8C ZFAND4 SLC38A1 PSMD12 SF3A2 SSBP3 SIAH1 SNX3 WSB2 USP8 DIP2A VPS72 SARAF LRRC8A EMC7 BCAS2 PANK3 CCDC13 DHRSX MAP1A EPS15L1 AGMAT GPI LSM5 CSRNP1 EDC3 RAB5C PHLDA1 SLC25A6 MRPS23 DNAJC19 NARS1 RAP1B TP53I11 TEX2 PRR14L USP14 CTSB RRAS2 BCL6 GCSH MRPS12 ATG12 RBSN SOX6 IFI27L2 VWA1 HIBCH NDUFA2 ACTR6 SRA1 IL1RAPL2 SLC16A6 COL27A1 AGR3 PIK3IP1 AHNAK2 RGS11 CYP2D6 SDF2 MIB1 ASNS FGF10 ADCYAP1 RALBP1 EGR1 BMP7 P4HB TMEM223 NUDT16L1 SCD5 GLRX2 FAM234A CLK4 UBTF SNAPC1 SLC44A3 GTF2B MTCL1 MPG ANXA8 HEY2 MRPL41 SUMF1 CASP3 DST PSMD9 GATA2 PER3 CYP1B1 REEP1 CFAP36 GNA11 FUT8 CMPK1 AGR2 PPP4R3B CYP20A1 CYFIP1 DECR1 COXFA4 GGT1 PRKG2 RNF141 AK5 VIM GPAM SYAP1 UBR3 UBE2G2 KAZALD1 SNX27 RPS8 TAF3 MYO5C GLRX5 MT3 GJA1 SLC1A3 RPS6KA6 IDI1 HMGN3 DYNC2I1 NRARP HSDL2 CTSV EPCAM EP300 HMGCS1 CHD4 STC2 MRPS34 PLXNA1 ANXA7 RPL26L1 LITAF PCMTD1 LRRC8D PTGES3L H3-3B G0S2 AQR MAP1LC3B MPC2 SYT11 LOXL1 RNF217 ADAMTS1 DGCR6L KIFBP ZDHHC3 PPP1R3E SRF SMIM14 MBOAT2 RARB PPP2R3A ID1 ZMAT2 CEBPD SLC6A4 HSD17B7 DPCD OSER1 HSPA5 MAGOH RHPN2 KDM3B GTF3C6 TMEM167B LARGE1 JPH1 CLK3 ATP6AP2 IFIT5 GFPT2 PAPSS1 CTNNA1 DNAJC15 PSMC5 PECAM1 RORA ATF3 NR2F2 CXCL14 UBB GAK PRELID1 TCF24 CDH11 SRPX TUSC3 PHLDA2 SHANK2 EWSR1 FBXO33 SGPL1 RAF1
Column: mmc3.xlsx-2vs3-gene

Paper: PMC9932131 (part 3 of 3)
